Paper: PMC11590298 (part 2 of 3)
Gene lists read by software from the paper's tables and supplementary files (Rummagene). Names were converted to human gene symbols, whatever the organism studied; row order is not kept.

Column: 13073_2024_1410_MOESM1_ESM.xlsx-Table_S3-bdel_genes_conf_90-1q21_1
Genes (894): GON4L TMEM167B SLC16A4 ABCA4 RASAL2 C1orf116 NBPF14 HIPK1 SPATA46 ADAR LCE3C LCE5A RFX5 FCER1A SEMA6C PKP1 PTGS2 DHX9 TMEM183A RGS2 VAMP4 FCGR3B OTUD7B INAVA CD84 IL19 CACNA1E ATF3 FCRL1 AP4B1 OR10X1 RGSL1 ACP6 PYGO2 SMCP SPATA45 SCNM1 C4BPA SPRR2A ZNF697 IGSF3 CASQ1 METTL25B OPTC HSD11B1 PM20D1 DDX59 XPR1 GPR52 ENSA DCAF6 CRP ADCY10 HSD3B1 MDM4 CHI3L2 PBXIP1 FCRLB SORT1 CR1L OR10J5 PSMB4 TSHB ATF6 SYT6 B3GALT2 CELF3 TRAF3IP3 ILDR2 RO60 H3C15 REG4 LCE3D SPRR1B GPR37L1 LCE4A LINGO4 PRPF38B TCHH APOA2 CACYBP TCHHL1 FCMR RGS16 TOR1AIP1 ITLN2 PPM1J CRABP2 RNASEL SPTA1 VCAM1 ATP1A4 VANGL2 VSIG8 BCL2L15 CYB5R1 KLHDC8A CD247 PRRC2C KCNK2 IKBKE FMO4 SLC19A2 SSR2 ALDH9A1 CR1 BLZF1 CNN3 MYBPHL NENF TAGLN2 MTMR11 SLC71A1 ETV3L CD1D C1orf74 IL10 NES MAPKAPK2 FCRL2 GNAT2 LCE3B PEAR1 ABL2 KHDC4 GPR88 OR6Y1 NPL PROX1 LPGAT1 TOR3A TMEM9 COL11A1 NTNG1 WNT2B THEM4 ITGA10 ASTN1 KCTD3 WDR3 C1orf21 KCNH1 CTSK SNRPE PTPN14 NIBAN1 NRAS COP1 TIPE2 NOS1AP AMY2B CFHR3 ELAPOR1 PLA2G4A DENND2C MNDA DENND2D SPRR2F TIMM17A ST7L ADAMTSL4 POLR3GL LCE1A IER5 LYSMD1 TLCD4 AGL LAMC1 CHD1L ENTREP3 SLAMF8 CFHR4 OR10K2 RBM15 PAQR6 S1PR1 PTPRC DSTYK GLRX2 NHLH1 FLG HHAT LAMB3 AMY2A TDRKH CDC73 CTSE NCSTN SLC30A1 DUSP23 NGF PI4KB LRIF1 LRRC39 SLC25A44 GBA1 SNAPIN ARL8A PLEKHA6 CD58 TOR1AIP2 EFNA3 ARHGEF2 CR2 BNIPL TARS2 LTAP1 PLPPR5 PKLR GSTM3 OR6K6 TOMM40L DTL LELP1 TNFAIP8L2-SCNM1 PIAS3 S100A13 IQGAP3 JTB GJA5 ANKRD45 DENND1B SNX27 PIGC S100A11 PPFIA4 APH1A LCE2B UBE2Q1 RCOR3 DDX20 SERTAD4 UCHL5 ADAMTS4 SLC22A15 FMO1 HMCN1 ATP8B2 DPH5 METTL18 UBAP2L S100A1 KCNA2 UFC1 SPRR1A INTS7 CD160 S100A9 TMCC2 CD244 HAO2 KIAA0040 PSMA5 CD53 SYCP1 GATAD2B PMF1 IGSF9 RUSC1 PRKAB2 RASSF5 ELK4 MINDY1 OLFM3 FAM20B NUP210L AMY1C NBPF15 FCGR2B G0S2 TDRD10 WDR77 CENPF RGL1 RALGPS2 RNF2 S100A2 PLPPR4 QSOX1 RNPEP METTL13 CD101 ATP1A1 SMG7 C1orf162 S100A8 LAD1 ALX3 FCRL4 ZC3H11A SETDB1 CFHR1 WARS2 SLC39A1 TRMT1L RUMY2 FCAMR NEK7 TRIM45 KCNT2 C1orf54 OR10R2 CD1B RPS27 PHLDA3 DDR2 PROK1 TPR FCER1G HRNR DENND4B PEA15 FLVCR1 SYT11 ANGPTL1 LCE2D CCDC190 LHX9 TSACC FCGR1A KCNJ9 CLCC1 CELSR2 GSTM2 H2AC20 H3C13 CD1C SMYD2 SNX7 POU2F1 ATXN7L2 TENT5C AQP10 CHI3L1 LAMTOR2 PRR9 MRPL24 IVL NMNAT2 C1orf53 MYOG NIT1 ADORA1 PFDN2 CD46 ASH1L SLC6A17 PMF1-BGLAP ASPM RNF115 SLC26A9 FCRL3 POU5F1B S100A6 LCE2C MRPS14 NAXE RBM8A LCE1C ANGEL2 HAX1 SEC16B NHLH2 PRUNE1 VASH2 HJV UBL4B DUSP12 PPP1R12B VHLL TMEM81 NBPF6 ARHGAP30 SHC1 GARIN4 RORC SLC45A3 RD3 BGLAP FIRRM GPR25 OR10Z1 VAV3 CHRNB2 SELL POGK FMO3 H4C15 GOLPH3L NFASC DPYD F5 CIMAP3 LCE3E SCYL3 SCAMP3 GPATCH2 IL24 HAPLN2 PIGM LGR6 CD1E ETV3 PTPN22 NDUFS2 CASQ2 SLAMF7 SASS6 ATP2B4 MLLT11 MAGI3 PGLYRP3 ANP32E CSF1 LMNA DR1 CFAP126 KIFAP3 MPZL1 IL20 RIIAD1 RAB25 AMPD1 LCE3A CSDE1 CERS2 DPM3 H2AC18 SMG5 KLHDC9 SRGAP2 SF3B4 PPIAL4C CFH TNR CRB1 PIGR FCGR3A FNBP1L LCE6A EFNA1 PPIAL4A USH2A FCRL5 HENMT1 BTG2 FAM78B IFI16 AMIGO1 LCE1E B4GALT3 PRMT6 ADAM30 ECM1 RUMY1 SDHC KCNA3 INTS3 MTX1 TRIM46 TAFA3 CAPZA1 CENPL IGSF8 PHTF1 SHCBP1L UBE2T EEIG2 MPZ SOAT1 LMOD1 CDC42SE1 NR5A2 ITLN1 NPR1 C1orf105 GCLM TEX35 PPIAL4F UBQLN4 SPRR4 MR1 HMGCS2 TDRD5 NBPF11 RTCA KCNN3 PPIAL4D MAB21L3 F11R LEMD1 F3 H2BC21 OR6K3 MRPL9 NCF2 NBPF4 DARS2 GOLT1A CHIA KIAA1614 CCT3 NUDT17 RAB29 PALMD AHCYL1 NTMT2 CYB561D1 LRRN2 CKS1B TNNT2 VPS45 CD5L AXDND1 OR6N2 GPSM2 HSD3B2 PPIAL4G UTP25 NSL1 TBX15 RC3H1 TIPRL RGS1 LCE1D SHISA4 KLHL12 GSTM4 USF1 RGS18 EPS8L3 ABCD3 PPIAL4E YOD1 H2AC19 WDR47 DEDD OR10T2 LAMC2 GPHRA EIF2D SLC27A3 IGFN1 S100A7 BCAR3 TNFSF18 SYT14 GLMP F13B PRELP CTTNBP2NL ATP6V1G3 SH2D2A OR6K2 KLHL20 H3C14 STRIP1 UHMK1 TNN COLGALT2 TXNIP GPR161 TLCD4-RWDD3 XCL2 FDPS SLC44A3 LHX4 USP21 IL6R SPATA17 ADAM15 CSRP1 AMY1B BCAS2 RGS8 C2CD4D PSMD4 OR6N1 TNFSF4 YY1AP1 NPHS2 ZNF648 VPS72 PPP1R15B PEX11B SV2A APOBEC4 LRRC71 CNTN2 RABGAP1L ATP1A2 CACNA1S ZNF281 MAEL FLG2 KRTCAP2 BATF3 UAP1 TADA1 MRPS21 DPT KCNA10 SLC41A1 MROH9 SLAMF1 VANGL1 CCDC181 RXRG GPA33 SRGAP2B REN NECTIN4 CLK2 VTCN1 CD48 ANKRD34A LAMTOR5 KCND3 PFKFB2 APCS TMCO1 MAN1A2 PRRX1 AVPR1B PRDX6 UCK2 CEPT1 TAF13 POGZ NUCKS1 AIM2 H4C14 DNM3 NOTCH2 SLC35A3 DAP3 OAZ3 GDAP2 PTPN7 CFAP45 GABPB2 FMO2 HORMAD1 CA14 OLFML2B SELP ADORA3 TUFT1 FASLG SPAG17 ISG20L2 ALG14 LRRC52 FMOD THEM5 CFAP141 RXFP4 TPM3 PBX1 OLFML3 PCP4L1 SELE PSRC1 PLEKHO1 LRIG2 NUAK2 PIP5K1A DBT ACBD6 H2AC21 NTRK1 DCST2 KCNC4 POLR3C MSTO1 LCE1F NBPF9 TEDDM1 RPS6KC1 PAPPA2 ADIPOR1 OR10K1 RHEX ARHGEF11 RAP1A ARHGAP29 SLC30A7 DCST1 S100A5 MEF2D RBBP5 RHBG RWDD3 KIF14 FAM163A PIK3C2B DCAF8 PGLYRP4 RSBN1 NR1I3 MCL1 SPRR2G SLC16A1 TRIM33 KIF21B LMX1A IPO9 PPP2R5A S100A3 CAMSAP2 MGST3 HCN3 ILF2 GSTM1 SIKE1 CIART C4BPB TNNI1 S100A7A DCLRE1B PRG4 CHTOP PYHIN1 MYBPH PDE4DIP KCNJ10 FCGR2C SLC50A1 CD55 LY9 RIT1 TRAF5 SYT2 CEP350 AMPD2 XCL1 ANKRD35 LCE2A ARNT SLC60A1 HSD17B7 CD1A PACC1 RGS21 NUF2 OR10J1 SFT2D2 COPA PRCC ZBED6 RUMY4 HSPA6 FCRLA CRCT1 FCGR2A SELENBP1 RHOC MPC2 RNPC3 RGS5 GORAB GJA8 ACKR1 LIX1L PHGDH ESRRG INSRR SPRR2B PLXNA2 PRPF3 LENEP ARPC5 PTBP2 RPRD2 ZNF687 TRMT13 MOV10 TATDN3 TSEN15 SPRR2D ELF3 EFNA4 CTSS MEX3A RGS4 GLUL MUC1 SEMA4A ZBTB41 NAV1 EXTL2 MYOC CAMK1G AMY1A HDGF FLAD1 PEX19 KIRREL1 CHIT1 S100A16 PMVK DNTTIP2 NEK2 TMOD4 KDM5B GNAI3 IRF6 CFAP276 LAX1 OR6P1 CD2 ANXA9 GSTM5 TMEM79 RAB13 IVNS1ABP BCL9 BRINP3 FMO5 KISS1 NBPF10 SLC9C2 INKA2 GPATCH4 S100A12 CRTC2 CGN CREG1 SPRR3 SERPINC1 S100A10 GPR61 DYRK3 FCRL6 THBS3 ATP1B1 S100A14 RPTN LCE1B SLC25A24 SYPL2 FRRS1 PDZK1 SLAMF6 ETNK2 KPLCE RGS13 SHE STXBP3 C1orf226 SLAMF9 TTC24 S100A4 ZBTB7B KPRP AKNAD1 STX6 SOX13 BRINP2 SWT1 BOLA1 C1orf56 RABIF TSTD1 CRNN BCAN ODR4 ZBTB37 TBX19 SPRR2E TTF2 CDK18 SUCO CFHR2 EDEM3 TSPAN2 ATP5PB CADM3 FNDC7 PTGFRN PDC CFHR5 NME7 SH2D1B CDC14A OVGP1 PPOX CD34 RCSD1 GPHRB DRAM2 SEC22B H2BC18 CREB3L4

Column: 13073_2024_1410_MOESM1_ESM.xlsx-Table_S3-bdel_genes_conf_90-4p12
Genes (153): OCIAD1 STATH GABRG1 SHISA3 AASDH UGT2B11 TLR1 PGM2 UGDH CSN3 UGT2B10 FAM114A1 PHOX2B PTTG2 UGT2B15 HTN3 N4BP2 DCUN1D4 UBE2K TLR10 ARL9 HTN1 ERVMER34-1 RUFY3 ANKRD17 GC TMEM165 AFM CXCL8 AMBN KLHL5 NFXL1 MUC7 FDCSP TMPRSS11E GUF1 RASSF6 MOB1B SLC30A9 SCFD2 RBM47 KCTD8 PRR27 CHIC2 TEC RPL9 LIMCH1 PPAT TMEM33 KLF3 PDS5A SULT1B1 GABRA2 SLC4A4 HOPX YTHDC1 CABS1 TMPRSS11F KDR EPHA5 LRRC66 IGFBP7 CSN1S1 GABRB1 USP46 WDR19 UGT2A3 CSN2 BEND4 COMMD8 COX7B2 TBC1D1 UGT2B4 APBB2 JCHAIN TMPRSS11A DCK CWH43 UGT2B17 SLC10A4 CORIN CNGA1 SRD5A3 DCAF4L1 FRYL GNRHR RASL11B PDGFRA SYT16 TMPRSS11B NMU TMEM156 TXK SMR3B GRXCR1 SMIM14 GNPDA2 SULT1E1 CHRNA9 KLB UGT2B7 PDCL2 UBA6 SPINK2 ALB ADGRL3 LIAS RHOH UGT2A2 ATP8A1 COX18 SPATA18 ATP10D AFP ODAM CRACD POLR2B SGCB NSUN7 SRP72 TMPRSS11D STAP1 UTP3 NIPAL1 UCHL1 NPFFR2 GRSF1 ENAM TECRL KIT AMTN ADAMTS3 SMR3A GSX2 EXOC1 YIPF7 REST FIP1L1 PAICS NOA1 TLR6 GABRA4 ZAR1 SLAIN2 OPRPN OCIAD2 UGT2A1 LNX1 CENPC CLOCK UGT2B28 CEP135 RFC1

Column: 13073_2024_1410_MOESM1_ESM.xlsx-Table_S3-bdel_genes_conf_90-6q23_3
Genes (98): CITED2 RSPO3 TAAR5 ARG1 ARHGAP18 ECT2L OLIG3 SERINC1 PERP VNN2 BCLAF1 TNFAIP3 L3MBTL3 MYB ABRACL ALDH8A1 TBPL1 ADAT2 PDE7B HIVEP2 C6orf58 SLC2A12 NMBR EYA4 GJA1 MTFR2 TAAR8 PEX7 THEMIS LAMA2 TCF21 TRDN PEX3 TMEM244 AIG1 TAAR9 SMPDL3A KIAA0408 AKAP7 EPB41L2 TAAR6 RPS12 REPS1 NKAIN2 ENPP1 FUCA2 ZC2HC1B HSF2 HBS1L IFNGR1 TMEM200A HINT3 IL22RA2 TPD52L1 ENPP3 ECHDC1 CCDC28A HECA MOXD1 TXLNB MAP3K5 IL20RA VNN1 CCN2 OR2A4 MTCL3 SLC35D3 VTA1 NCOA7 AHI1 CTAGE9 TAAR2 SGK1 HEBP2 SAMD3 SLC18B1 ADGRG6 RNF217 RNF146 NHSL1 STX7 MED23 LTV1 TAAR1 ARFGEF3 FABP7 HEY2 PHACTR2 CLVS2 PTPRK MAN1A1 MAP7 TBC1D32 PBOV1 PKIB TRMT11 CENPW HDDC2

Column: 13073_2024_1410_MOESM1_ESM.xlsx-Table_S3-bdel_genes_conf_90-6p21_2
Genes (261): RNF5 HSPA1L PGBD1 TAF11 ETV7 MICA RPS10 SRSF3 VARS1 MICB HLA-DMB IP6K3 LY6G6C UBD BTNL2 TMEM217 CYP21A2 C6orf15 BAK1 OR10C1 ATAT1 ZSCAN26 RPL10A RPS18 EGFL8 GABBR1 MDGA1 VWA7 H2BC17 DDAH2 MUCL3 HLA-DQA2 PHF1 HSPA1A TAP2 OR2H1 PBX2 HLA-DMA TRIM31 GPSM3 NFKBIL1 ZNF165 NKAPL PSORS1C1 AGPAT1 HLA-DQB2 HSD17B8 ZNF76 OR2B6 ANKS1A BRD2 CLIC1 BAG6 GRM4 TRIM10 SLC39A7 PRR3 HLA-DPB1 ZNF391 BNIP5 BRPF3 SLC44A4 TSBP1 OR5V1 MDC1 H3C11 PFDN6 HLA-DRA CMTR1 TCP11 SYNGAP1 LST1 TRIM27 OR14J1 ZKSCAN3 KIFC1 ZBTB12 TUBB TAP1 ZBTB22 FLOT1 MTCH1 NOTCH4 SFTA2 LTB WHR1 HSPA1B HLA-DOA LTA H1-5 DDR1 POM121L2 RPS10-NUDT3 MUC21 H2AC13 CUTA KCTD20 RING1 CDKN1A HLA-C ZSCAN23 VPS52 HLA-B H2AC17 SRPK1 HLA-G GPX5 MPIG6B PPP1R10 PNPLA1 SMIM29 LEMD2 PSMB9 TCF19 ZSCAN31 MAPK14 HLA-E HLA-DRB1 OR12D3 APOM GTF2H4 TRIM39 HLA-DRB5 FKBP5 TRIM40 PPIL1 C4B ZSCAN9 HFE POU5F1 ZSCAN16 H3C10 TNF FKBPL NUDT3 TRIM15 NELFE MCCD1 STK38 TNXB AGER OR11A1 CFB HLA-A COL11A2 ATP6V1G2 PPP1R11 ZBTB9 LY6G6D HLA-DQA1 SCUBE3 HLA-DOB OR2J2 LY6G5B PSORS1C2 MSH5 H2AC16 LSM2 TBC1D22B DXO TEAD3 SPDEF CLPSL2 PPARD SLC26A8 OR2H2 CSNK2B LY6G6F CDSN MOG SAPCD1 MAS1L ARMC12 LY6G5C B3GALT4 ITPR3 ZNF184 NCR3 ATF6B ABHD16A PI16 MAPK13 SKIC2 DDX39B POLR1H BLTP3A HLA-F OR2J3 H2AC15 FANCE HMGA1 NEU1 LHFPL5 CPNE5 SNRPC C6orf136 OR2B2 OR2W1 NRM CCHCR1 H2BC13 C4A EHMT2 FGD2 ZNF311 ZSCAN12 MRPS18B ABCF1 ZKSCAN8 OR2B3 TAPBP CLPSL1 TRIM26 AIF1 ILRUN PIM1 SCAND3 H2AC14 H4C13 PRRT1 WDR46 PPP1R18 PPT2 RXRB H2BC15 CCDC167 DEF6 MLN TULP1 C2 C6orf47 GPANK1 ZFAND3 PXT1 H4C11 VARS2 GNL1 PRRC2A RNF8 RPP21 OR12D2 PACSIN1 H4C12 ZKSCAN4 IER3 H2BC14 HLA-DQB1 RNF39 H3C12 GPX6 DAXX DHX16 PSMB8 HLA-DPA1 RGL2 UQCC2 MUC22 ZFP57 CLPS C6orf89 TRIM39-RPP21

Column: 13073_2024_1410_MOESM1_ESM.xlsx-Table_S3-bdel_genes_conf_90-11p15_1
Genes (86): DBX1 ZDHHC13 GAS2 INSC MRGPRX4 KCNC1 CALCB HPS5 PSMA1 IPO7 RNF141 GALNT18 SAAL1 NCR3LG1 FANCF BTBD10 PLEKHA7 SWAP70 LUZP2 KCNJ11 CYP2R1 CALCA MRGPRX1 BMAL1 IRAG1 SCUBE2 MYOD1 SERGEF SAA1 MRGPRX3 CSNK2A3 ABCC8 NAV2 SPON1 SPTY2D1 TMEM86A USP47 SAA2 HTATIP2 ANO5 LDHAL6A USH1C MICAL2 CSRP3 LDHA LYVE1 PIK3C2A SAA2-SAA4 C11orf58 PTPN5 UEVLD IGSF22 SLC6A5 RASSF10 SOX6 ZBED5 GTF2H1 E2F8 RPS13 TSG101 DKK3 ADM DENND5A PTH COPB1 EIF4G2 NUCB2 PARVA TMEM41B PRMT3 MRGPRX2 SVIP LDHC SAA4 SBF2 TEAD1 PDE3B SLC17A6 NELL1 RRAS2 FAR1 TPH1 ZNF143 AMPD3 WEE1 CTR9

Column: 13073_2024_1410_MOESM1_ESM.xlsx-Table_S3-bdel_genes_conf_90-5q33_3
Genes (266): C5orf46 MSX2 YIPF5 C1QTNF2 SLC36A2 TBC1D9B ADAMTS2 KCNIP1 TLX3 SLU7 GABRP PANK3 LARP1 PFN3 TSPAN17 CAMK2A CSNK1A1 EFCAB9 HRH2 ADAM19 ADRA1B FGF18 SPINK13 IRGM DDX41 HAVCR2 DUSP1 COL23A1 BTNL8 GPRIN1 NIPAL4 STK10 GNPDA1 GABRG2 DELE1 RNF14 ZBED8 CLINT1 GRPEL2 SLC34A1 SPINK6 ZNF879 FAT2 PPP2R2B FBLL1 C5orf52 SCGB3A1 TNIP1 GRM6 SH3PXD2B HAND1 SCGB3A2 FBXW11 ZNF354C FLT4 SPINK9 NHP2 CNOT6 KIF4B HMMR SIMC1 GRIA1 EIF4E1B FNDC9 MGAT1 PWWP2A MED7 CREBRF SPINK14 SPRY4 ZNF300 DOCK2 GABRA1 ATOX1 TRIM41 SPDL1 HK3 DRD1 SPINK5 NDFIP1 C5orf47 PCDH12 RNF145 FAM153A TCOF1 UNC5A WWC1 AFAP1L1 GFPT2 ZFP62 GRK6 RPS14 LCP2 C5orf58 CD74 PRELID2 NDST1 MGAT4B POU4F3 CNOT8 OR4F29 ANXA6 RNF44 THOC3 HIGD2A RANBP17 ARHGAP26 RAB24 TRIM7 CLTB ZNF454 ARSI OR4F16 RPL26L1 PRR7 GARIN3 PPP1R2B FGF1 FBXO38 HAVCR1 OR2V2 GPX3 ZNF354A HMGXB3 SNCB HTR4 KIAA1191 RELL2 SLC36A1 NPM1 CBY3 STK32A SFXN1 N4BP3 NOP16 NUDCD2 CPEB4 CYFIP2 JAKMIP2 CCDC69 DOK3 RNF130 GLRA1 PDGFRB NR3C1 PDE6A LARS1 ZFP2 SH3TC2 MYOZ3 PPARGC1B PRELID1 PROP1 PCYOX1L BNIP1 MXD3 DBN1 RACK1 CSF1R ATP10B GRXCR2 MRPL22 UBLCP1 ABLIM3 SPINK7 ADRB2 NKX2-5 PHYKPL MAML1 CPLX2 STC2 LTC4S IL12B NMUR2 ITK CLK4 GALNT10 DCTN4 PDLIM7 FAM114A2 SMIM3 RBM22 SLC6A7 INSYN2B THG1L GABRB2 MRNIP LMAN2 DPYSL3 HDAC3 CCNG1 UBTD2 HNRNPAB ZNF354B EBF1 BTNL9 FAF2 RUFY1 PLAC8L1 SH3RF2 CDX1 ARHGEF37 ERGIC1 PTTG1 TTC1 FAXDC2 LSM11 MAPK9 FAM193B SOX30 NSG2 ZNF346 SGCD OR2Y1 GPR151 NEURL1B ARL10 FGFR4 FOXI1 BTNL3 SLC26A2 TCERG1 SLIT3 TIMD4 RMND5B FABP6 BOD1 RBM27 SPINK1 NSD1 PCDH1 HMHB1 G3BP1 F12 OR4F3 RARS1 SAP30L SQSTM1 CDHR2 SYNPO GEMIN5 GM2A FCHSD1 GMCL2 TRIM52 GABRA6 UIMC1 CANX SLC36A3 KCTD16 ATP6V0E1 B4GALT7 SPARC RASGEF1C TIGD6 RGS14 DIAPH1 MFAP3 MAT2B TMED9 HNRNPH1 ARAP3 CCNJL TENM2 IL17B KCNMB1

Column: 13073_2024_1410_MOESM1_ESM.xlsx-Table_S3-bdel_genes_conf_90-10q21_1
Genes (100): CSTF2T PRKG1 DDIT4 NCOA4 CCDC6 HK1 ARID5B EGR2 AIFM2 VPS26A LRRC20 COL13A1 CHST3 NPFFR1 NODAL CHAT SLC16A9 UBE2D1 CCAR1 RTKN2 PALD1 MBL2 HNRNPH3 NRBF2 PGBD3 ANK3 TACR2 SGPL1 RHOBTB1 C10orf105 DNA2 AGAP4 CABCOCO1 C10orf53 STOX1 DNAJC12 PCDH15 KIFBP PSAP PHYHIPL ASAH2 ZNF365 PRF1 FAM13C ADO TMEM26 MYPN FAM241B ANAPC16 MSMB ATOH7 PPA1 TSPAN15 ASAH2B TIMM23 PCBD1 DDX21 TYSND1 PBLD SPOCK2 AGAP6 JMJD1C LRRTM3 TFAM NEUROG3 EIF4EBP2 TBATA SLC29A3 RUFY2 A1CF ZWINT ADAMTS14 IPMK DKK1 HERC4 SIRT1 REEP3 MACROH2A2 TET1 DDX50 SAR1A SRGN SUPV3L1 SLC18A3 HKDC1 PARG CDK1 BICC1 WASHC2A OGDHL DNAJB12 ASCC1 CTNNA3 ERCC6 SLC25A16 VSIR CDH23 SGMS1 CISD1 UNC5B

Column: 13073_2024_1410_MOESM1_ESM.xlsx-Table_S3-bdel_genes_conf_90-4q31_3
Genes (47): FBXW7 TMEM184C LRBA TRIM2 ARHGAP10 NPY2R PRMT9 FHDC1 DCHS2 ASIC5 FGG CTSO TDO2 MAP9 TTC29 PLRG1 FHIP1A RXFP1 GLRB GATB FGB RPS3A NR3C2 LRAT TMEM154 GUCY1A1 TMEM144 GUCY1B1 RBM46 GASK1B PDGFC MAB21L2 TMEM131L EDNRA SFRP2 MND1 PRSS48 ARFIP1 C4orf46 POU4F2 DCLK2 TIGD4 RNF175 FGA SH3D19 GRIA2 TLR2

Column: 13073_2024_1410_MOESM1_ESM.xlsx-Table_S3-bdel_genes_conf_90-9q33_2
Genes (402): ZDHHC12 TMEM141 SOHLH1 PTGDS SSNA1 LHX6 AK8 TTC16 CCDC183 TBC1D13 COL5A1 LCN12 CFAP157 OR5C1 GLE1 WHRN STOM NACC2 BAAT SET C9orf50 ODF2 MRRF NAIF1 OR2K2 KIAA1958 NUP214 DBH EGFL7 CLIC3 DPH7 ZNF79 MORN5 CIMIP2A XPA EHMT1 RAPGEF1 GTF3C5 BRD3 TNFSF8 GNG10 C5 ENG ANGPTL2 AMBP TTF1 FAM163B ENDOG MYMK LMX1B SMC2 TNFSF15 GPSM1 GARNL3 RPL35 FCN1 SNAPC4 TAL2 CTNNAL1 AK1 TOR1A MRPL50 PRRX2 ORM2 PAEP POMT1 PPP1R26 ZBTB26 OR1N2 SLC46A2 CACNA1B SLC31A2 TSTD2 EXOSC2 PIP5KL1 GPR107 KIF12 SLC2A6 ADAMTSL2 FKBP15 SPACA9 NRARP AJM1 RNF20 SCAI ERP44 RALGDS LRRC26 MUSK ST6GALNAC4 NPDC1 TMEM268 SUSD1 CAVIN4 PTPN3 TPRN WDR31 RAD23B GALNT12 CACFD1 ZBTB43 GLT6D1 RABEPK LAMC3 PIERCE1 OR13C2 C9orf78 OR1L8 WDR5 CCDC180 RPL7A FUT7 TMEM203 DENND1A DAB2IP COQ4 RNF224 NIPSNAP3A ARPC5L TOR4A STRBP DDX31 ACTL7B PKN3 PTGES SLC2A8 NSMF SURF6 ASTN2 LCNL1 OBP2B OR13C9 LCN10 PTBP3 NOXA1 PMPCA PTPA MAPKAP1 GBGT1 SH3GLB2 SVEP1 PTGS1 COL27A1 MIGA2 PHYHD1 TUBB4B ZNF462 OR13C3 TMEFF1 TMOD1 GFI1B RALGPS1 GRIN3A GPR21 TRMO OLFML2A OR13C4 TRAF2 NELFB LRSAM1 SHOC1 LCN2 BBLN CIZ1 ABO DIPK1B GOLGA1 CFAP77 SEC61B LCN9 SPTAN1 ZNF618 TRAF1 HDHD3 STPG3 SLC34A3 SWI5 USP20 FNBP1 OR13F1 AGPAT2 BARHL1 RXRA UGCG TXNDC8 MSANTD3 CYSRT1 TMEM250 ASS1 PPP6C RABGAP1 FBXW2 MED27 ANKS6 OR13C5 OR1K1 NIBAN2 INPP5E SETX ELP1 MRPS2 DNM1 OR1L1 RNF208 ENTPD2 RAB14 PBX3 CRB2 PRRC2B OR1J4 ENTR1 INIP GAPVD1 GRIN1 POLE3 FSD1L ARRDC1 FKTN GOLGA2 TGFBR1 REXO4 CORO2A ZNF189 CDK5RAP2 QSOX2 SLC27A4 RC3H2 ATP6V1G1 TTLL11 C9orf152 UAP1L1 ZBTB34 DOLPP1 DPP7 OR1L3 SURF4 SURF2 ABL1 NTMT1 ORM1 MAMDC4 TRUB2 FRRS1L HSPA5 KCNT1 NCBP1 TXN LHX3 CERCAM PGAP4 FIBCD1 NEK6 NIPSNAP3B SPOUT1 CNTRL SURF1 TRIM32 STX17 CYLC2 SNX30 COL15A1 PLPPR1 HSDL2 TNC NR5A1 MSANTD3-TMEFF1 TSC1 PRDM12 UBAC1 ZNF483 MEGF9 LCN15 MAN1B1 EEIG1 PPP3R2 OR1B1 TDRD7 LHX2 OR1N1 OR13C8 TRIM14 AKNA C8G OBP2A GABBR2 CDK9 OR13D1 EPB41L4B GTF3C4 PDCL DPM2 LCN6 DNAJC25 NCS1 ZER1 PRPF4 NOTCH1 AIF1L EXD3 RPL12 NUP188 ADAMTS13 URM1 OLFM1 STKLD1 KYAT1 SLC25A25 INVS STXBP1 SEC16A TBC1D2 ADGRD2 TOR2A HEMGN TMEM245 KLF4 ANAPC2 PAPPA CDC26 MRPL41 SLC31A1 C9orf43 RNF183 DOLK RBM18 FCN2 UCK1 CRAT ENTPD8 ECPAS VAV2 DYNC2I2 OR1L6 OR1L4 SH2D3C TEX10 IER5L NDOR1 TLR4 FUBP3 NTNG2 OR1Q1 RGS3 ALAD NR4A3 PSMD5 MVB12B ZFP37 BSPRY CEL ALG2 LRRC8A ZNF883 SAPCD2 PTRH1 ACTL7A ZBTB6 TMEM38B FAM78A ABCA2 PTGR1 WDR38 GSN NR6A1 FOXE1 DNLZ PHF19 SLC44A1 CAMSAP1 LCN8 NANS PHPT1 LPAR1 PNPLA7 FBXW5 BRD3OS PTGES2 ANP32B ZMYND19 ABITRAM PLPP7 ABCA1 RABL6 ALDOB MED22 TOR1B PSMB7 NDUFA8 EDF1 ST6GALNAC6 GGTA1 PAXX OR1J2 LCN1 PALM2AKAP2 QRFP SARDH ASB6 CARD9 DNAJC25-GNG10 OR1J1 FPGS

Column: 13073_2024_1410_MOESM1_ESM.xlsx-Table_S3-bdel_genes_conf_90-3q13_31
Genes (774): RHOA SFMBT1 DAZL TMEM158 SCN10A ZBTB38 CD86 PARP14 SRGAP3 RBSN PCNP CNOT10 GASK1A TATDN2 ROBO1 IMPG2 PPP2R3A CYB561D2 ZPLD1 CPNE9 LRRC58 MSL2 APEH MYH15 IL17RB UROC1 PLCD1 DNAJC13 TMPRSS7 RAD54L2 IQCF6 CFAP91 BFSP2 LTF TMEM108 ZIC4 MRPL3 PCCB CRIPTO XCR1 CNTN3 GABRR3 KLHDC8B PIK3CB OGG1 MYD88 ATP2C1 IQCF1 PBRM1 BRPF1 PPARG NKTR RPL15 FANCD2OS TTLL3 THOC7 NT5DC2 GPX1 ACAD11 C3orf52 IL17RD MON1A C3orf18 GLYCTK WDR82 SEC61A1 OSBPL11 CTNNB1 UQCRC1 FRMD4B SLC49A4 CMTM8 PCBP4 ZMYND10 TREX1 CSPG5 BTLA LSMEM2 SCAP EEFSEC RASSF1 ANO10 GK5 CEP97 TADA3 HHATL TLR9 ST3GAL6 CEP15 LAMB2 PHLDB2 OSBPL10 TMEM115 CLDND1 NPHP3 GLT8D1 KCNH8 CAND2 ITIH3 MAP4 CSTA CBLB WDR5B TKT TAGLN3 XPC STX19 DLEC1 TMEM45A RPL29 CAMP FAM194C SLC4A7 EAF1 HMCES MIX23 RBP2 UBP1 CACNA2D3 RAB6B LSM3 TASOR CLASP2 LRRC3B SATB1 EMC3 SUCLG2 SEC22A SLC35A5 POC1A UBA3 CDCP1 POPDC2 GPR156 ZNF35 TOP2B GCSAM TRIM71 PIK3R4 ZDHHC3 ZNF80 ATP1B3 ABHD10 NICN1 TMEM89 RETNLB IMPDH2 OR5AC2 COL7A1 TTC21A CCDC80 CLEC3B FAIM UBA5 NBEAL2 ULK4 PLXNB1 GTPBP8 VIPR1 IL20RB DUSP7 DZIP3 LIMD1 ABHD14A ARPP21 HCLS1 CMTM7 U2SURP TMIE TMEM43 ESYT3 COPB2 ZNF717 DCLK3 TF SLC6A6 ROPN1B NR1D2 RNF7 HSPBAP1 EIF4E3 ABHD6 DCBLD2 FILIP1L SS18L2 GHRL STXBP5L STAG1 DNASE1L3 CIDEC TNNC1 NDUFAF3 RYBP HIGD1A NIT2 CPA3 ALG1L2 EIF1B GOLGB1 ARL6IP5 ABHD5 OR5K1 CHST13 QTRT2 AGTR1 IQCF3 ARIH2 KIF15 TUSC2 DHFR2 CD80 ARPC4 OR5K2 RRP9 EXOSC7 CHCHD6 ABTB1 NEK10 ZNF620 SIDT1 IRAK2 RBM6 EPM2AIP1 TRIM42 ARGFX EPHA3 CCK USP19 DPPA4 QRICH1 KRABD1 ZNF385D ZNF502 GPR15 CPB1 CCRL2 IQCF5 PLOD2 UMPS KPNA1 RPN1 MORC1 SHISA5 UBA7 OXSR1 TBC1D5 OR5K4 ATRIP NME6 EBLN2 CEP70 XYLB SLCO2A1 FBXO40 FGD5 ROBO2 ENTPD3 CMTM6 ACTR8 COL6A6 BOC SUSD5 BHLHE40 DALRD3 CCR5 ADGRG7 FBXL2 CYP8B1 CLDN18 ABHD14B MUC13 TCTA LYZL4 PAQR9 DAG1 C3orf22 CX3CR1 DHX30 STIMATE MAGI1 RPP14 TMPPE VHL SOX14 HESX1 SLC12A8 COL6A5 TIGIT FAM162A GRAMD1C FOXP1 DTX3L SLC35G2 TGM4 PROS1 IL17RC PLSCR1 CASR NCK1 GAP43 SPINK8 TOPBP1 PRKAR2A TMCC1 EOGT LMOD3 CXCR6 LHFPL4 RAF1 ROPN1 LRTM1 MYLK CD200R1 CD200R1L EFHB ADPRH HACD2 LSAMP PDHB OR5H2 BAP1 ASTE1 CCDC13 MITF STIMATE-MUSTN1 RMP64 CCR9 TBC1D23 SPATA12 CACNA1D CFAP100 GNL3 SPCS1 MCM2 SPSB4 HHLA2 ACOX2 ILDR1 PRR23B NMNAT3 EOMES PRR23A SNTN SEMA5B ATXN7 SCN11A ZNF589 SLC41A3 ZBTB11 RPL32 SNX4 PP2D1 DIPK2A JAGN1 XRN1 THUMPD3 EXOG PRRT3 EPHA6 MST1R ITIH1 POMGNT2 SLC6A11 DCAF1 RASA2 PRSS50 ARF4 CEP63 PROK2 PPM1M IFRD2 ZNF501 CACNA2D2 TRH POGLUT1 ZNF619 TOPAZ1 NKIRAS1 PLSCR5 POU1F1 GSK3B DYNC1LI1 LRRN1 STAB1 ARL13B FRG2C TAFA1 SMARCC1 RHO SSUH2 BBX MST1 NEK4 TRNT1 AMIGO3 TGFBR2 GP9 DRD3 CTDSPL OR5K3 RPSA RPUSD3 MRPS25 SEC13 IGSF11 CHL1 GTF2E1 CAMK1 CFAP92 ARHGAP31 GRK7 DPPA2 ZKSCAN7 HACL1 PDCD6IP RTP3 CD200 PLCXD2 CRBN WNT5A SEMA3F MRAS RAB43 DNAJB8 DENND6A MAPKAPK3 NXPE3 CAV3 GALNT15 FAM107A ABI3BP A4GNT TIMP4 ACP3 RPL24 BSN SLC22A14 SLC22A13 PTH1R PTPRG FSTL1 OXNAD1 FOXL2NB TFDP2 IHO1 CFAP20DC CRTAP NGLY1 DCP1A HDAC11 PHF7 RBM15B GATA2 WNT7A RFTN1 GORASP1 SLC9A9 CAPN7 SLC6A1 OR5H1 LARS2 GNAI2 ZNF621 NCKIPSD SYNPR SLC26A6 FLNB APPL1 NECTIN3 ZBTB20 CCDC12 NISCH MGLL NPRL2 HEMK1 PLSCR2 CRELD1 OXTR AMT CGGBP1 PRR23C MANF EPHB1 TMEM40 ARL8B ZDHHC23 ALS2CL GRM7 DBR1 CCR8 SLC25A20 KALRN KIAA1143 ANKRD28 DZIP1L CCR3 KLHL40 ALAS1 FEZF2 KCTD6 ARL6 IFT57 CNBP SEMA3B KLF15 SETMAR SCN5A ZNF654 STT3B SLC15A2 PLXNA1 ZNF860 HRH1 COLQ TWF2 CDHR4 KAT2B GADL1 NUDT16 CLSTN2 MOBP KBTBD8 CCDC14 ATG7 ADCY5 RABL3 ACAA1 ITIH4 FBXW12 CCDC191 CD47 GOLGA4 FANCD2 PXK RBP1 FAM3D FOXL2 ZNF660 SLC6A20 H1-10 COPG1 PDE12 TAFA4 IL17RE PARP3 PSMD6 ITGA9 CDV3 RNF123 KY ATP6V1A TEX264 B4GALT4 RAB5A BRK1 SACM1L FBLN2 NR2C2 LMCD1 FYCO1 IQCB1 PFKFB4 CNTN4 CIP2A HYAL3 EFCAB12 PDIA5 ALCAM PLA1A TOMM70 PLCL2 MUSTN1 RBM5 EFCC1 SLC25A26 MYRIP FHIT CISH HEG1 TEX55 NAA50 CD96 NEK11 ZNF445 OR5H15 VGLL3 TRPC1 H1-8 GRM2 LRIG1 TSEN2 IQSEC1 PODXL2 ANAPC13 ABHD14A-ACY1 PLSCR4 STAC DOCK3 IFT122 CMC1 NME9 P4HTM USF3 TIMMDC1 PTPN23 COL8A1 CCR1 TFG RUVBL1 TMF1 CCDC71 BTD AMOTL2 WDR48 TMA7 CPOX CADPS PDZRN3 ISY1 KLHL18 ITGB5 LRRFIP2 ACAD9 TAMM41 C3orf62 DPH3 SH3BP5 ITPR1 HTR1F DNAH12 PLXND1 CPNE4 PARP15 MBD4 SNRK USP4 NUP210 PPP4R2 IQCF2 LZTFL1 GYG1 GPR62 EDEM1 OR5H14 TXNRD3 ATR HYAL2 RAB7A TPRA1 GBE1 RAD18 KIF9 THRB RPL14 RARB SLC38A3 TRANK1 METTL6 UQCC5 CCDC66 LNP1 MTMR14 TRAIP CCDC174 CCDC54 ATG3 IP6K2 EAF2 GRIP2 COX17 MKRN2 SPICE1 KBTBD12 CHST2 ERC2 SELENOK POLQ TRAK1 CHDH C3orf38 ACVR2B NSUN3 SEMA3G PRKCD ASB14 CCR2 GPR27 CCDC51 UCN2 ZCWPW2 OXSM ADAMTS9 CELSR3 SLC9C1 TRAT1 PXYLP1 C3orf49 IL5RA SLC25A36 XIRP1 CAMKV SEC22C ZNF148 ISY1-RAB43 VGLL4 TMEM39A ELP6 SHQ1 CCR4 CADM2 ZXDC SENP7 ARMC8 SUMF1 ZBTB47 RIOX2 GPD1L AZI2 GUCA1C CHMP2B NFKBIZ PCOLCE2 PRICKLE2 ZNF197 VILL GXYLT2 UBE2E2 CFAP44 CNTN6 MYL3 NDUFB4 SETD2 ALDH1L1 SYN2 MRPS22 LRRC2 SGO1 ZIC1 CHCHD4 MLH1 PLS1 RFT1 ZBED2 SETD5 HYAL1 UPK1B NR1I2 PARP9 GLB1 ARPC4-TTLL3 CSRNP1 UBE2E1 TRMT10C TMEM42 SLMAP DNAH1 CDC25A GMPPB CMSS1 HGD INKA1 ZNF662 SRPRB WDR6 IP6K1 ATP2B2 RYK SLC25A38 RBMS3 GNAT1 TCAIM OR5H6 ACY1 ARHGEF3

Column: 13073_2024_1410_MOESM1_ESM.xlsx-Table_S3-bdel_genes_conf_90-10q22_3
Genes (470): RBM20 TBC1D12 TCTN3 LCOR NEUROG3 ODAD2 NUTM2D ACTR1A PARG FRMPD2 NOC3L KCNMA1 LIPK TM9SF3 KIF20B CNNM1 OPALIN SHLD2 CSTF2T PCGF6 GRID1 BTRC ZMIZ1 MTPAP TNKS2 HERC4 WAPL MSRB2 JMJD1C SUFU SLK SLIT1 SLC25A28 CYP17A1 FAM25C EIF5AL1 STAMBPL1 C10orf71 ARMC3 PPA1 CHST3 ALDH18A1 ADAMTS14 ZCCHC24 PLCE1 PHYHIPL CRTAC1 ATP5MK LRMDA CHUK NEURL1 KIAA1217 WBP1L KIF5B SFTPA1 GDF2 COMMD3 PI4K2A MASTL ANKRD26 PPRC1 ERCC6 ECD KIF11 C10orf67 ZNF487 BMPR1A SLC68A1 MRPS16 SORCS3 ZNF22 EPC1 HECTD2 ERLIN1 DNAJC12 SGMS1 ARHGAP22 CC2D2B PGAM1 CALHM3 KAZALD1 ANXA7 ZNF33B ACTA2 ZNF365 REEP3 ANXA8 AGAP5 SLC35G1 RBP4 NRP1 POLL UBE2D1 BTAF1 HK1 FFAR4 HPS1 DPCD TACR2 LIPN SRGN CHAT IFIT5 C10orf95 MYPN MMS19 BMS1 KAT6B IFIT1B CCDC6 DDIT4 STN1 BLOC1S2 ACBD5 RNLS ADO NRBF2 ZNF485 GAD2 FGFBP3 LIPM POLR3A GJD4 CH25H COL17A1 ZNF248 SPOCK2 SHOC2 BLNK MRPL43 CYP2C19 ANKRD2 IPMK ZNF25 TFAM CNNM2 MCU MORN4 PAX2 XPNPEP1 TYSND1 SLC16A9 PPP1R3C FRA10AC1 LIPJ PALD1 CYP2C8 SAMD8 FZD8 YME1L1 AGAP4 CFAP70 MPP7 NFKB2 ANKRD30A PITX3 R3HCC1L ASAH2B LDB1 LRRC18 NDUFB8 KIFBP WAC SPAG6 MSS51 RASSF4 DUSP29 DKK1 SGPL1 HPSE2 SUPV3L1 AIFM2 PTCHD3 LGI1 OTUD1 ARHGAP12 LRIT1 PCGF5 TIMM23 CALHM2 WNT8B RGR CXCL12 PCDH15 NPFFR1 HPS6 NUTM2A LRRTM3 SMC3 SFTPA2 KCNIP2 TMEM26 SYT15 CYP26A1 RPP30 HELLS ANXA11 MAT1A ZEB1 VSIR SAR1A RHOBTB1 DDX21 ZNF488 EBLN1 POFUT4 GLUD1 NT5C2 FAM13C ZNF438 CUL2 IFIT3 GOLGA7B FAM149B1 ZNF518A PDCD11 HTR7 CYP2C9 EXOC6 PDE6C AGAP6 GOT1 BBIP1 RBP3 VSTM4 MSMB IFIT1 LYZL1 C10orf62 EIF4EBP2 SLC16A12 PRKG1 CDH23 LYZL2 CDK1 PIP4K2A OGDHL RRP12 GPR158 ACSM6 TBATA IFIT2 ZFYVE27 ALOX5 CFAP43 AVPI1 SLC18A3 DNAJC1 PPIF ARL3 APBB1IP DNMBP MBL2 HKDC1 SCD DYDC2 COMMD3-BMI1 OGA IDE HOGA1 PBLD RUFY2 MICU1 ANXA8L1 WASHC2C TLX1 DRGX CCNY FGF8 ANTXRL C10orf105 VCL ARHGAP21 GPRIN2 A1CF EXOSC1 AGAP9 RPS24 ITGB1 ELOVL3 PSAP TSPAN15 ANK3 MAP3K8 SFRP5 ZNF37A PSD PCBD1 GDF10 GSTO2 LBX1 ZWINT SLC29A3 ANAPC16 LIPF DUSP5 NUDT13 TRIM8 MYOF CSGALNACT2 ENTPD1 EGR2 USP54 LOXL4 CREM SH3PXD2A THNSL1 MAPK8 PGBD3 NPM3 LDB3 FXYD4 SLC25A16 PPP3CB SEC24C PDLIM1 TET1 PDZD7 RAB18 KLLN ADD3 ADIRF ADK ANKRD22 TMEM273 CABCOCO1 ATAD1 ENTPD7 ASAH2 MYOZ1 PLA2G12B STOX1 SLF2 CUTC PDCD4 CISD1 CYP2C18 GHITM CPN1 CPEB3 COMTD1 DNTT PANK1 C10orf53 FAM25G PTPN20 DYDC1 CCSER2 CAMK2G FBXL15 GPR15LG PARD3 ATOH7 MXI1 NCOA4 OPN4 PRF1 CUEDC2 LIPA ASCC1 LZTS2 CCAR1 DNAJC9 ZDHHC16 LRRC20 FAM170B CDHR1 RASGEF1A PLAC9 ARMH3 ZNF503 FRAT2 SEMA4G TAF5 VPS26A NDST2 ARHGAP19 OR13A1 PTEN WASHC2A ZSWIM8 FAM25A SFXN2 SFR1 SORBS1 AP3M1 MMRN2 ZFAND4 SMNDC1 RTKN2 NRG3 UNC5B GSTO1 CFAP58 HHEX ARID5B UBTD1 CALHM1 BICC1 CEP55 PLAU FAS JCAD PAPSS2 VDAC2 SORCS1 CTNNA3 ZNF33A MKX DNA2 NOLC1 BAMBI SFXN3 CYP26C1 DEPP1 SEC31B BMI1 WDFY4 NODAL RET PTF1A ANKRD1 SIRT1 ENKUR MYO3A MARVELD1 LRIT2 HNRNPF CWF19L1 AS3MT FRAT1 PKD2L1 DNAJB12 INA MACROH2A2 ZNF239 TLL2 COX15 GBF1 SYNPO2L ABCC2 PDSS1 SVIL OIT3 DLG5 COL13A1 SNCG TMEM72 MINPP1 HNRNPH3 BORCS7 HIF1AN P4HA1 ABI1 PRXL2A SH2D4B ZNF32 ITPRIP SFTPD CCNJ FBXW4 PIK3AP1 TSPAN14 NKX2-3 PYROXD2 CHCHD1 CCDC7 PRTFDC1 DDX50 FAM241B

Column: 13073_2024_1410_MOESM1_ESM.xlsx-Table_S3-bdel_genes_conf_90-22q12_2
Genes (128): TUG1 NIPSNAP1 HMGXB4 CIMIP4 NF2 RASL10A PLA2G3 SFI1 GALR3 IFT27 APOL3 PISD YWHAH KCNJ4 POLR2F ZNRF3 TOM1 CABP7 APOL5 APOL1 KREMEN1 NCF4 APOL4 HORMAD2 PICK1 CYTH4 MTMR3 MPST KCTD17 MTFP1 AP1B1 RNF215 CARD10 TMPRSS6 DEPDC5 C1QTNF6 BAIAP2L2 SLC16A8 LARGE1 EIF3L C22orf42 PDXP RAC2 PATZ1 LIF MFNG EMID1 SF3A1 KDELR3 DRG1 SLC5A1 SH3BP1 CDC42EP1 MB LGALS2 CACNG2 RFPL1 TXN2 TIMP3 SEC14L6 EIF3D PES1 PLA2G6 C22orf23 SMTN PVALB RBFOX2 OSBP2 SEC14L3 MORC2 APOL2 EIF4ENIF1 EWSR1 PRR14L GAS2L1 GGA1 ELFN2 OSM BPIFC TCN2 ASCC2 TST NEFH ISX LIMK2 RHBDD3 TMEM184B SLC5A4 INPP5J IL2RB RASD2 SLC35E4 FBXO7 SEC14L2 MYH9 MCM5 PIK3IP1 SSTR3 TBC1D10A CCDC157 RNF185 GCAT HMOX1 NOL12 H1-0 MICALL1 LGALS1 DUSP18 SELENOM CSNK1E APOL6 SYN3 GAL3ST1 CASTOR1 SOX10 RTCB ZMAT5 RFPL3 ANKRD54 MAFF C22orf31 RFPL2 SEC14L4 THOC5 CSF2RB UQCR10 FOXRED2 TRIOBP

Column: 13073_2024_1410_MOESM1_ESM.xlsx-Table_S4-bamp_genes_conf_90-8q24_3
Genes (9): FBXL6 SLC52A2 VPS28 CATSPERQ ZFTRAF1 TONSL SLC39A4 CPSF1 ADCK5

Column: 13073_2024_1410_MOESM1_ESM.xlsx-Table_S4-bamp_genes_conf_90-9q34_3
Genes (68): DIPK1B PTGDS NDOR1 TUBB4B LRRC26 C8G RNF224 DPP7 LCN12 SSNA1 SNAPC4 EXD3 LCN8 NSMF TPRN ANAPC2 NRARP TOR4A ARRDC1 ENTPD8 LCN15 GPSM1 ZMYND19 AJM1 DPH7 RNF208 NPDC1 TMEM141 LCN6 EGFL7 FUT7 INPP5E EDF1 TRAF2 RABL6 PNPLA7 ENTPD2 TMEM203 DNLZ NOTCH1 ABCA2 CLIC3 NELFB LCNL1 MRPL41 CIMIP2A STPG3 CYSRT1 LCN10 QSOX2 CARD9 MAN1B1 CCDC183 SLC34A3 SAPCD2 ENTR1 EHMT1 UAP1L1 CACNA1B NOXA1 SEC16A FBXW5 PHPT1 PAXX MAMDC4 GRIN1 PMPCA AGPAT2

Column: 13073_2024_1410_MOESM1_ESM.xlsx-Table_S4-bamp_genes_conf_90-1q21_3
Genes (242): S100A5 TMOD4 FCGR1A VHLL CTSS LCE1E SF3B4 S100A2 LENEP CA14 SH2D2A UBAP2L LELP1 ENSA S100A3 GATAD2B S100A14 RORC ANP32E ENTREP3 CKS1B BCAN S100A7 SHE TDRKH H3C13 PGLYRP3 IL6R JTB OTUD7B PGLYRP4 PSMD4 LCE1A ATP8B2 CHRNB2 RPS27 FLG MUC1 SCNM1 CHTOP H2AC19 PSMB4 SETDB1 H2BC18 RIT1 POU5F1B PMVK MTMR11 NPR1 S100A6 INTS3 LCE6A LCE3E MLLT11 UBQLN4 ADAMTSL4 LINGO4 SPRR2E ISG20L2 H3C15 SYT11 PRR9 YY1AP1 MSTO1 EFNA3 ILF2 LCE2A TUFT1 CRTC2 TNFAIP8L2-SCNM1 NTRK1 LAMTOR2 SV2A PRPF3 SEMA6C AQP10 H2AC18 CRABP2 SSR2 BNIPL RAB25 CLK2 APH1A RAB13 KHDC4 ASH1L CRCT1 CGN GON4L LCE4A DCST1 BGLAP LCE1C THBS3 SPRR2F PAQR6 ADAM15 SNAPIN SPRR2D NES RFX5 HAX1 CFAP141 PEAR1 CIART PRUNE1 S100A10 S100A7A PYGO2 S100A1 NUP210L TTC24 RPTN TPM3 SMCP TSACC TCHHL1 TDRD10 TCHH S100A13 IVL RXFP4 CRNN LMNA S100A16 KPRP PLEKHO1 RUSC1 VPS72 DCST2 HORMAD1 H2BC21 LCE2C FLAD1 RPRD2 GBA1 CTSK PMF1 THEM4 MRPL9 SLC50A1 PBXIP1 THEM5 PI4KB DAP3 HRNR TIPE2 RHBG SPRR3 GABPB2 S100A9 POGZ TRIM46 ZNF687 CELF3 PMF1-BGLAP MCL1 MEX3A H2AC21 LCE2B SLC25A44 SPRR1A GLMP LCE3D C1orf56 LRRC71 S100A12 S100A11 KCNN3 DPM3 KPLCE ARHGEF2 SEMA4A PKLR SCAMP3 CCT3 SHC1 CERS2 H3C14 SNX27 LCE5A OAZ3 FLG2 LCE3B S100A4 SMG5 IQGAP3 EFNA4 MRPL24 S100A8 PIP5K1A H4C15 EFNA1 CREB3L4 MINDY1 VPS45 KRTCAP2 ZBTB7B ARNT HCN3 LCE3C UBE2Q1 INSRR SPRR2A LCE1B LCE1D RIIAD1 MRPS21 PRCC LCE3A SLC27A3 LCE2D BOLA1 SPRR2B GOLPH3L SELENBP1 LYSMD1 SPRR1B TMEM79 SPRR2G SPRR4 ADAR FDPS H2AC20 ECM1 ANXA9 MEF2D CDC42SE1 NAXE METTL25B LCE1F C1orf54 HDGF C2CD4D MTX1 GPATCH4 HAPLN2 SLC39A1 LTAP1 TARS2 DENND4B H4C14

Column: 13073_2024_1410_MOESM1_ESM.xlsx-Table_S4-bamp_genes_conf_90-17q25_3
Genes (8): MCRIP1 ANAPC11 ALYREF NPB P4HB PCYT2 ARHGDIA PPP1R27

Column: 13073_2024_1410_MOESM1_ESM.xlsx-Table_S4-bamp_genes_conf_90-5p15_33
Genes (6): AHRR CCDC127 SDHA LRRC14B PDCD6 PLEKHG4B

Column: 13073_2024_1410_MOESM1_ESM.xlsx-Table_S4-bamp_genes_conf_90-16p13_3
Genes (46): NPRL3 RHBDF1 WFIKKN1 ARHGDIG PIGQ RPUSD1 RHOT2 SNRNP25 HBA2 CAPN15 METTL26 PGAP6 METRN AXIN1 HBZ CHTF18 MRPL28 RAB40C WDR90 RGS11 POLR3K DECR2 WDR24 FAM234A STUB1 NME4 RAB11FIP3 FBXL16 CIAO3 RHBDL1 PDIA2 LMF1 JMJD8 CCDC78 HBQ1 NHLRC4 HBA1 HBM MCRIP2 GNG13 MSLN LUC7L PRR35 ANTKMT MPG HAGHL

Column: 13073_2024_1410_MOESM1_ESM.xlsx-Table_S4-bamp_genes_conf_90-2q37_3
Genes (6): ING5 PDCD1 D2HGDH NEU4 DTYMK GAL3ST2

Column: 13073_2024_1410_MOESM1_ESM.xlsx-Table_S4-bamp_genes_conf_90-20q13_33
Genes (34): RGS19 ZGPAT PCMTD2 ZBTB46 ZNF512B PPDPF EEF1A2 COL20A1 SLC2A4RG TCEA2 OPRL1 ARFRP1 RTEL1 PTK6 LIME1 KCNQ2 HELZ2 LKAAEAR1 DNAJC5 SOX18 CHRNA4 SAMD10 C20orf204 TNFRSF6B PRPF6 UCKL1 STMN3 ABHD16B FNDC11 GMEB2 MYT1 NPBWR2 SRMS TPD52L2
